Gene lists read by software from the paper's tables and supplementary files (Rummagene). Names were converted to human gene symbols, whatever the organism studied; row order is not kept.

Genes (9): ACTB, BAX, BCL2, BDNF, CRHBP, GAPDH, HSD11B1, HSD11B2, IGF1
Column: cells-11-03891.pdf-0-cDNA

Paper: PMC9740987
